Paper: PMC11513829
Gene lists read by software from the paper's tables and supplementary files (Rummagene). Names were converted to human gene symbols, whatever the organism studied; row order is not kept.

Column: mmc2.xlsx-Sheet1-Unnamed_0
Genes (26): AKAP5, ANPEP, CD19, CD24, CD27, CD47, CD48, CD52, CD58, CD59, CD63, CD68, CD69, CD74, CR1, CR2, DPP4, FCER2, FOXRED1, ICAM3, ITGA2B, ITGAV, ITGB3, MME, NT5E, TNFRSF8

Column: mmc3.xlsx-Sheet1-ý
Genes (29): AKAP5, ANPEP, CD19, CD24, CD27, CD28, CD47, CD48, CD52, CD58, CD59, CD63, CD68, CD69, CD74, CR1, CR2, DPP4, FCER2, FCGR1A, FOXRED1, ICAM3, ITGA2B, ITGAV, ITGB3, MME, NT5E, SELP, TNFRSF8

Column: mmc4.xlsx-Sheet1-In-house_Code
Genes (19): CD19, CD24, CD27, CD28, CD47, CD52, CD58, CD59, CD63, CD68, CD69, CD74, CR1, CR2, DPP4, FCER2, ICAM3, ITGB3, TNFRSF8

Column: mmc5.xlsx-Genes_UP_or_DOWN_in_CD_subtypes-UP_in_yellow
Genes (198): AADAC, ACHE, ACOX2, ADGRB1, ADGRF4, ADGRL3, AKR1C3, AMACR, AMY2B, ANOS1, APOBR, APOD, AQP1, ARSL, ATOH8, ATP6V1C2, AVIL, B3GALT1, BIN2, C2orf66, C5orf46, C7, CA7, CA8, CABP4, CACNB2, CALCA, CAMK2B, CAPN3, CD5, CDHR1, CDKN2A, CEACAM5, CELF6, CES3, CFAP144, CFTR, CHRM3, CHST2, CKB, CNTNAP2, COL16A1, COLQ, CPNE8, CRACR2A, CRIPTO, CSGALNACT1, DACH1, DACT1, DHRS9, DLEC1, DMRT2, DNAH3, DNAH9, DRAXIN, ELAVL2, ENPP3, EPHA4, EPHB1, EVX1, FAM3D, FBP1, FBXO32, FFAR4, FGF17, FIBCD1, FRMD1, FSIP2, FUT6, GABRB2, GABRP, GDNF, GLDN, GPA33, GPR15LG, GUCY1A1, GUCY1B1, HGFAC, HMCN2, HMGCS2, HOXA10, HOXA11, HOXA13, HOXA6, HOXA7, HOXA9, HOXB13, HOXB5, HOXB7, HOXB8, HOXB9, HSD3B1, IFI27, IL33, IQCN, IRX3, IRX5, IYD, KCNA2, KCNF1, KCNH8, KCNN4, KCNV1, KLK3, KLK5, KRT12, KRT75, LCN15, LEFTY1, LFNG, LGR5, LIMCH1, LIMD2, LRRC31, LYPD8, MMEL1, MT1A, MT1E, MT1G, MT2A, MUC12, MYRIP, NCAM1, NDN, NEU4, NOSTRIN, NOX1, NPTX2, NR2F1, NT5E, NUPR1, OBP2B, OLFM1, PADI2, PARM1, PCDHB14, PDIA2, PGBD5, PGGHG, PLA2G2A, PLGLB1, PRAC1, PRAC2, PRUNE2, PTCHD1, PTPRD, PYGB, RAI2, RASGRF2, REG4, RET, RETNLB, RIMBP2, ROBO3, RUBCNL, SATB2, SBSPON, SCN8A, SELENBP1, SEMA5A, SEMA6A, SERPINE2, SGSH, SHANK1, SHD, SHISA6, SIRPA, SIT1, SLC26A11, SLC5A8, SLCO1B1, SLCO1B3, SLCO5A1, SLITRK6, SMIM24, SMIM31, SMOC2, SOX6, SPON1, SPON2, SRPK3, ST6GAL2, ST8SIA1, STX19, SULT1A3, TAFA5, TBXAS1, TGFB3, THSD1, TINAG, TLR4, TMEM150C, TMEM238L, UCN3, VAV3, VAX2, WNK4, ZMAT1

Column: mmc5.xlsx-Genes_UP_or_DOWN_in_CD_subtypes-Unnamed_1
Genes (66): AADAC, ADGRB1, ADGRL3, AMACR, AMY2B, ATOH8, ATP6V1C2, AVIL, C2orf66, C7, CABP4, CAPN3, CDKN2A, CELF6, CES3, CFAP144, CHRM3, COL16A1, COLQ, CRACR2A, DACH1, DACT1, DLEC1, DNAH9, DRAXIN, FGF17, GABRB2, GABRP, GDNF, GUCY1A1, GUCY1B1, HGFAC, HOXB5, IQCN, IRX3, IRX5, KLK3, KRT75, LFNG, LGR5, LIMD2, MT2A, NCAM1, NR2F1, OBP2B, OLFM1, PCDHB14, PGGHG, PLGLB1, RAI2, RET, RETNLB, SCN8A, SHANK1, SIT1, SLCO1B1, SLCO5A1, SOX6, SRPK3, SULT1A3, TBXAS1, TGFB3, THSD1, TMEM150C, VAX2, ZMAT1

Column: mmc5.xlsx-Genes_UP_or_DOWN_in_CD_subtypes-DOWN_in_yellow
Genes (125): ABI3BP, ACSL1, ACSS3, ADGRG7, ANGPTL2, ANKRD18B, ANKRD2, ANKRD34B, AOX1, ARHGAP28, ATP10A, B3GNT7, BAMBI, BARX2, BCAT1, BMP3, BPIFB1, BST1, CACNA1E, CALCRL, CCDC152, CD300A, CFAP221, CFB, CFI, CHST4, CNKSR2, COL4A5, COL4A6, CORO2A, COX6B2, CRABP2, CSPG4, CXCL5, CYSLTR1, DAW1, DMBT1, DNAAF9, DPYD, ELK3, EMB, EYA4, FAM167A, FAM90A1, FAXDC2, FBXO17, FER1L5, FHOD3, FREM2, GATA4, GBP4, GCNT2, GJA1, GJC1, HOXC4, HS3ST5, HYCC1, IGF2BP1, IGF2BP3, IKZF2, IL17REL, JPH2, KLF2, KLRF1, KRT13, LIFR, LOXL2, LPAR1, LRRC4C, LRRN4, LYNX1, LYPD2, MEIS2, NNMT, NPC1L1, NRP2, ONECUT2, PCDH7, PGC, PKD1L2, PLAT, PLCG2, PPP4R4, PRR11, PRTG, PTAFR, RAB31, RAB34, REC8, REG1A, REG1B, REG3A, RP1L1, RPRM, SDK1, SERPINA1, SERPINA3, SERPINA5, SERPINB3, SERPINB7, SLC16A7, SLC19A3, SLC1A3, SLC26A9, SLC2A1, SLC43A3, SLFN11, SNX18, SOCS3, SPIN4, STC1, TEKT2, TGM2, THBD, TMC5, TMEM45A, TNFRSF9, TRHDE, TRIM61, TSPAN18, VASN, ZBED2, ZNF385D, ZNF560, ZNF732

Column: mmc5.xlsx-Genes_UP_or_DOWN_in_CD_subtypes-Unnamed_3
Genes (32): ABI3BP, ACSL1, ACSS3, ANGPTL2, ARHGAP28, ATP10A, B3GNT7, BAMBI, BARX2, BMP3, CFAP221, CORO2A, CSPG4, DAW1, EMB, FAM90A1, FAXDC2, IKZF2, KLF2, KLRF1, KRT13, LPAR1, NPC1L1, PLCG2, PRR11, PRTG, RP1L1, SPIN4, STC1, TEKT2, TRIM61, TSPAN18

Column: mmc5.xlsx-Genes_UP_or_DOWN_in_CD_subtypes-UP_in_Gray
Genes (353): ABCB1, ABCG2, ACHE, ACOX2, ADAMTS15, ADCY5, ADGRF4, AGR3, AIFM3, AKR1B10, AKR1C3, AKR7A3, ALPI, ANKRD40CL, ANKS4B, ANOS1, ANXA13, AOAH, APOBR, APOD, AQP1, AQP12A, AQP12B, AQP8, ARHGDIG, ARSL, ART3, AZGP1, B3GALT1, B3GNT8, B4GALNT3, BCAS1, BIN2, BMP6, BTN1A1, BTNL3, BTNL8, BTNL9, C11orf86, C1orf21, C3orf85, C4BPB, C5orf46, C9orf152, CA2, CA4, CA7, CA8, CACNA2D3, CACNB2, CALB1, CALCA, CAMK2B, CAPN14, CAPN8, CBLN1, CCL15, CCND2, CD177, CD1D, CD5, CDH17, CDH4, CDHR1, CDX1, CEACAM5, CEACAM7, CEACAM8, CEBPA, CFTR, CHAD, CHST2, CHST5, CIDEB, CIDEC, CKB, CLCA4, CLDN3, CLRN3, CNTNAP2, COL5A3, CPNE8, CRIPTO, CRYM, CSGALNACT1, CSTA, CYP2B6, DAB2, DAPK2, DENND2A, DHRS9, DISP2, DLL4, DMRT2, DNAH3, DPEP1, DPP4, EDN3, EGF, ELAVL2, EML1, ENPP3, EPHA10, EPHA4, EPHB1, ESAM, EVI2B, EVX1, F8A3, FABP1, FAM3D, FAR2, FBP1, FBXO32, FCGR2A, FFAR4, FIBCD1, FOXD2, FOXJ1, FOXP2, FREM1, FRMD1, FSIP2, FUT6, FXYD3, GDPD2, GGT6, GJA9, GLDN, GNG2, GPA33, GPR15LG, GPRIN3, GPT, GUCA2A, GUCY2C, HAS3, HEPH, HEY1, HHLA2, HMCN2, HMGCS2, HOXA10, HOXA11, HOXA13, HOXA6, HOXA7, HOXA9, HOXB13, HOXB7, HOXB8, HOXB9, HSD17B2, HSD3B1, IFI27, IHH, IL17RE, IL1R2, IL33, ILDR2, INMT, IRF8, ISX, ITM2C, IYD, KBTBD12, KCNA2, KCNF1, KCNH8, KCNK10, KCNN4, KCNV1, KCTD15, KIAA0319, KIAA1549L, KIF12, KLHL13, KLK1, KLK5, KRT12, KRT20, KRTAP4-1, LAMA1, LAMA4, LANCL3, LCN15, LDHD, LEFTY1, LGALS3, LGALS4, LIMCH1, LPAR3, LRATD1, LRRC19, LRRC31, LYPD8, MAB21L3, MAOA, MCOLN2, ME1, MICOS10-NBL1, MMEL1, MOGAT3, MS4A12, MT1A, MT1E, MT1G, MUC12, MUC2, MYH4, MYO7B, MYRIP, NAT2, NDN, NEFL, NEU4, NHERF4, NID2, NOSTRIN, NOX1, NPTX2, NR0B1, NR1H4, NR3C2, NT5E, NUPR1, NXPE1, NXPE2, NXPE4, OTULINL, PADI2, PAPSS2, PARM1, PAX9, PDIA2, PGBD5, PHGR1, PIGR, PIGZ, PLA2G2A, PLEK2, POU5F1, PPP1R14D, PRAC1, PRAC2, PRAME, PRAP1, PRDM8, PREX1, PRKG2, PRLR, PRSS21, PRUNE2, PSAPL1, PTCHD1, PTK6, PTPRB, PTPRD, PYGB, RASGRF2, RASL11A, RBP4, REG4, REN, RGPD2, RHBDL2, RIMBP2, RNF130, RNF152, ROBO3, RSPH9, RUBCNL, RUNDC3B, SAMD13, SATB2, SBSPON, SCN5A, SCNN1B, SDCBP2, SELENBP1, SEMA5A, SEMA6A, SERPINB5, SERPINE2, SETD9, SFMBT2, SGSH, SH3GL2, SHD, SHISA6, SIDT1, SIRPA, SLC16A9, SLC22A3, SLC26A11, SLC26A3, SLC28A2, SLC30A10, SLC3A1, SLC44A5, SLC51A, SLC51B, SLC5A8, SLC5A9, SLC6A7, SLCO1B3, SLITRK6, SMAD9, SMIM22, SMIM24, SMIM31, SMOC2, SNORC, SOD3, SPON1, SPON2, SSTR1, ST6GAL2, ST8SIA1, STUM, STX19, SYN2, SYNE3, SYT9, SYTL2, SYTL5, TAFA5, TCIM, TFCP2L1, TFF1, TFF3, TGFBI, TINAG, TLR4, TMEM171, TMEM200A, TMEM238L, TMEM82, TOX, TRABD2A, TRIM58, TSLP, TSPAN8, TUBAL3, UCN3, UGT1A10, VAV3, VSIG2, WNK4, XK, XPNPEP2, ZNF511, ZNF511-PRAP1

Column: mmc5.xlsx-Genes_UP_or_DOWN_in_CD_subtypes-Unnamed_5
Genes (221): ABCB1, ABCG2, ADAMTS15, ADCY5, AGR3, AIFM3, AKR1B10, AKR7A3, ALPI, ANKRD40CL, ANKS4B, ANXA13, AOAH, AQP12A, AQP12B, AQP8, ARHGDIG, ART3, AZGP1, B3GNT8, B4GALNT3, BCAS1, BMP6, BTN1A1, BTNL3, BTNL8, BTNL9, C11orf86, C1orf21, C3orf85, C4BPB, C9orf152, CA2, CA4, CACNA2D3, CALB1, CAPN14, CAPN8, CBLN1, CCL15, CCND2, CD177, CD1D, CDH17, CDH4, CDX1, CEACAM7, CEACAM8, CEBPA, CHAD, CHST5, CIDEB, CIDEC, CLCA4, CLDN3, CLRN3, COL5A3, CRYM, CSTA, CYP2B6, DAB2, DAPK2, DENND2A, DISP2, DLL4, DPEP1, DPP4, EDN3, EGF, EML1, EPHA10, ESAM, EVI2B, F8A3, FABP1, FAR2, FCGR2A, FOXD2, FOXJ1, FOXP2, FREM1, FXYD3, GDPD2, GGT6, GJA9, GNG2, GPRIN3, GPT, GUCA2A, GUCY2C, HAS3, HEPH, HEY1, HHLA2, HSD17B2, IHH, IL17RE, IL1R2, ILDR2, INMT, IRF8, ISX, ITM2C, KBTBD12, KCNK10, KCTD15, KIAA0319, KIAA1549L, KIF12, KLHL13, KLK1, KRT20, KRTAP4-1, LAMA1, LAMA4, LANCL3, LDHD, LGALS3, LGALS4, LPAR3, LRATD1, LRRC19, MAB21L3, MAOA, MCOLN2, ME1, MICOS10-NBL1, MOGAT3, MS4A12, MUC2, MYH4, MYO7B, NAT2, NEFL, NHERF4, NID2, NR0B1, NR1H4, NR3C2, NXPE1, NXPE2, NXPE4, OTULINL, PAPSS2, PAX9, PHGR1, PIGR, PIGZ, PLEK2, POU5F1, PPP1R14D, PRAME, PRAP1, PRDM8, PREX1, PRKG2, PRLR, PRSS21, PSAPL1, PTK6, PTPRB, RASL11A, RBP4, REN, RGPD2, RHBDL2, RNF130, RNF152, RSPH9, RUNDC3B, SAMD13, SCN5A, SCNN1B, SDCBP2, SERPINB5, SETD9, SFMBT2, SH3GL2, SIDT1, SLC16A9, SLC22A3, SLC26A3, SLC28A2, SLC30A10, SLC3A1, SLC44A5, SLC51A, SLC51B, SLC5A9, SLC6A7, SMAD9, SMIM22, SNORC, SOD3, SSTR1, STUM, SYN2, SYNE3, SYT9, SYTL2, SYTL5, TCIM, TFCP2L1, TFF1, TFF3, TGFBI, TMEM171, TMEM200A, TMEM82, TOX, TRABD2A, TRIM58, TSLP, TSPAN8, TUBAL3, UGT1A10, VSIG2, XK, XPNPEP2, ZNF511, ZNF511-PRAP1

Column: mmc5.xlsx-Genes_UP_or_DOWN_in_CD_subtypes-DOWN_in_Gray
Genes (306): ACTBL2, ADAM23, ADAM28, ADAMTS14, ADGRF1, ADGRG7, AFAP1L2, AGT, ALDH1A3, ALDH3B2, ANK2, ANKRD1, ANKRD18B, ANKRD2, ANKRD34B, ANKRD6, ANTXR1, ANXA6, AOX1, APLP1, APOL3, ARHGAP23, ARHGAP24, ARHGEF4, ARSG, ARSI, ATRNL1, BATF, BCAT1, BIRC3, BPIFB1, BST1, C3, CACNA1E, CADM4, CALCRL, CALD1, CARD6, CCDC152, CCDC181, CCDC69, CCL20, CD300A, CDYL2, CEP85L, CFB, CFI, CHST10, CHST11, CHST15, CHST4, CIITA, CLIP4, CNKSR2, COL12A1, COL4A5, COL4A6, COLGALT2, COX6B2, CP, CPS1, CPXM1, CR2, CRABP2, CSF2RA, CST1, CTF1, CTNNA2, CXCL2, CXCL5, CXCL6, CXCL8, CYSLTR1, CYTIP, DDIT4L, DEMA1, DGKB, DMBT1, DNAAF9, DOC2B, DOK5, DPYD, DPYSL3, DRC1, DYSF, DZIP1, EBI3, EFNA5, ELK3, EYA4, FAM167A, FAM171B, FAM184A, FBLN1, FBXO17, FBXW10, FER1L5, FGF9, FHOD3, FKBP10, FLI1, FN1, FOXC1, FOXO6, FREM2, FSTL1, GAS7, GATA4, GATA5, GBP4, GCNT2, GJA1, GJC1, GLRB, GNAZ, GPR176, GSDME, HERC5, HHEX, HLA-DMB, HMGA2, HOGA1, HOXB2, HOXB4, HOXC4, HS3ST5, HYCC1, ICAM1, IFIT3, IFITM1, IFITM2, IGF2BP1, IGF2BP3, IGSF9B, IL10, IL17REL, IL18R1, INHBB, ITPR2, JPH2, KCNJ4, KCNJ5, KCNQ5, KCNS1, KLHL5, KRT14, KRT16, KRT17, KRT23, LAMA2, LAYN, LCP1, LDLRAD1, LIFR, LOXL2, LOXL4, LPCAT1, LRRC10B, LRRC4C, LRRN4, LY6E, LYNX1, LYPD2, MAP6, MAPK10, MATN2, MCOLN3, MEIOC, MEIS2, MICU3, MILR1, MME, MMP2, MOXD1, MPDZ, MSRB3, MUC1, MXRA5, NBEA, NEFH, NFE2, NIPAL4, NKX6-3, NNMT, NRP2, ONECUT2, OSBPL6, OSMR, OTX1, PADI1, PAK5, PCDH7, PDLIM4, PDX1, PGC, PHYHIPL, PINLYP, PITX1, PKD1L2, PLAT, PLAU, PPP2R2B, PPP2R2C, PPP4R4, PRDM16, PRICKLE1, PRICKLE2, PRKCH, PTAFR, RAB31, RAB34, RAI1, RARB, RBFOX3, RBP1, REC8, REEP1, REG1A, REG1B, REG3A, RGN, RIMS2, RPRM, RUNX3, SAA1, SAA2, SAA2-SAA4, SALL4, SDK1, SERPINA1, SERPINA3, SERPINA5, SERPINB3, SERPINB7, SERPINB9, SFRP1, SHC3, SIX4, SLC16A6, SLC16A7, SLC19A3, SLC1A3, SLC26A9, SLC2A1, SLC2A3, SLC34A2, SLC43A3, SLC8A1, SLFN11, SLFN5, SNX18, SOBP, SOCS3, SORCS2, SOX5, SOX7, SPAG6, SPEG, SPOCK2, STEAP4, STMN3, STRA6, SV2A, TACSTD2, TENM3, TENM4, TGFB2, TGM2, THBD, TMC5, TMEM169, TMEM45A, TNF, TNFAIP2, TNFRSF9, TRHDE, TRIB2, TRIM17, TRIM46, TRO, TRPS1, TRPV4, TSHZ2, TTC7B, UBD, UNC5A, UPK3B, USP44, VASH1, VASN, VGLL1, VIM, WFDC2, WNT10A, ZBED2, ZBTB46, ZFP82, ZIK1, ZNF365, ZNF385A, ZNF385D, ZNF532, ZNF560, ZNF626, ZNF732, ZNF883

Column: mmc5.xlsx-Genes_UP_or_DOWN_in_CD_subtypes-Unnamed_7
Genes (213): ACTBL2, ADAM23, ADAM28, ADAMTS14, ADGRF1, AFAP1L2, AGT, ALDH1A3, ALDH3B2, ANK2, ANKRD1, ANKRD6, ANTXR1, ANXA6, APLP1, APOL3, ARHGAP23, ARHGAP24, ARHGEF4, ARSG, ARSI, ATRNL1, BATF, BIRC3, C3, CADM4, CALD1, CARD6, CCDC181, CCDC69, CCL20, CDYL2, CEP85L, CHST10, CHST11, CHST15, CIITA, CLIP4, COL12A1, COLGALT2, CP, CPS1, CPXM1, CR2, CSF2RA, CST1, CTF1, CTNNA2, CXCL2, CXCL6, CXCL8, CYTIP, DDIT4L, DEMA1, DGKB, DOC2B, DOK5, DPYSL3, DRC1, DYSF, DZIP1, EBI3, EFNA5, FAM171B, FAM184A, FBLN1, FBXW10, FGF9, FKBP10, FLI1, FN1, FOXC1, FOXO6, FSTL1, GAS7, GATA5, GLRB, GNAZ, GPR176, GSDME, HERC5, HHEX, HLA-DMB, HMGA2, HOGA1, HOXB2, HOXB4, ICAM1, IFIT3, IFITM1, IFITM2, IGSF9B, IL10, IL18R1, INHBB, ITPR2, KCNJ4, KCNJ5, KCNQ5, KCNS1, KLHL5, KRT14, KRT16, KRT17, KRT23, LAMA2, LAYN, LCP1, LDLRAD1, LOXL4, LPCAT1, LRRC10B, LY6E, MAP6, MAPK10, MATN2, MCOLN3, MEIOC, MICU3, MILR1, MME, MMP2, MOXD1, MPDZ, MSRB3, MUC1, MXRA5, NBEA, NEFH, NFE2, NIPAL4, NKX6-3, OSBPL6, OSMR, OTX1, PADI1, PAK5, PDLIM4, PDX1, PHYHIPL, PINLYP, PITX1, PLAU, PPP2R2B, PPP2R2C, PRDM16, PRICKLE1, PRICKLE2, PRKCH, RAI1, RARB, RBFOX3, RBP1, REEP1, RGN, RIMS2, RUNX3, SAA1, SAA2, SAA2-SAA4, SALL4, SERPINB9, SFRP1, SHC3, SIX4, SLC16A6, SLC2A3, SLC34A2, SLC8A1, SLFN5, SOBP, SORCS2, SOX5, SOX7, SPAG6, SPEG, SPOCK2, STEAP4, STMN3, STRA6, SV2A, TACSTD2, TENM3, TENM4, TGFB2, TMEM169, TNF, TNFAIP2, TRIB2, TRIM17, TRIM46, TRO, TRPS1, TRPV4, TSHZ2, TTC7B, UBD, UNC5A, UPK3B, USP44, VASH1, VGLL1, VIM, WFDC2, WNT10A, ZBTB46, ZFP82, ZIK1, ZNF365, ZNF385A, ZNF532, ZNF626, ZNF883

Column: mmc5.xlsx-Genes_UP_or_DOWN_in_CD_subtypes-UP_in_Gray_and_Yellow
Genes (132): ACHE, ACOX2, ADGRF4, AKR1C3, ANOS1, APOBR, APOD, AQP1, ARSL, B3GALT1, BIN2, C5orf46, CA7, CA8, CACNB2, CALCA, CAMK2B, CD5, CDHR1, CEACAM5, CFTR, CHST2, CKB, CNTNAP2, CPNE8, CRIPTO, CSGALNACT1, DHRS9, DMRT2, DNAH3, ELAVL2, ENPP3, EPHA4, EPHB1, EVX1, FAM3D, FBP1, FBXO32, FFAR4, FIBCD1, FRMD1, FSIP2, FUT6, GLDN, GPA33, GPR15LG, HMCN2, HMGCS2, HOXA10, HOXA11, HOXA13, HOXA6, HOXA7, HOXA9, HOXB13, HOXB7, HOXB8, HOXB9, HSD3B1, IFI27, IL33, IYD, KCNA2, KCNF1, KCNH8, KCNN4, KCNV1, KLK5, KRT12, LCN15, LEFTY1, LIMCH1, LRRC31, LYPD8, MMEL1, MT1A, MT1E, MT1G, MUC12, MYRIP, NDN, NEU4, NOSTRIN, NOX1, NPTX2, NT5E, NUPR1, PADI2, PARM1, PDIA2, PGBD5, PLA2G2A, PRAC1, PRAC2, PRUNE2, PTCHD1, PTPRD, PYGB, RASGRF2, REG4, RIMBP2, ROBO3, RUBCNL, SATB2, SBSPON, SELENBP1, SEMA5A, SEMA6A, SERPINE2, SGSH, SHD, SHISA6, SIRPA, SLC26A11, SLC5A8, SLCO1B3, SLITRK6, SMIM24, SMIM31, SMOC2, SPON1, SPON2, ST6GAL2, ST8SIA1, STX19, TAFA5, TINAG, TLR4, TMEM238L, UCN3, VAV3, WNK4

Column: mmc5.xlsx-Genes_UP_or_DOWN_in_CD_subtypes-DOWN_in_Gray_and_yellow
Genes (93): ADGRG7, ANKRD18B, ANKRD2, ANKRD34B, AOX1, BCAT1, BPIFB1, BST1, CACNA1E, CALCRL, CCDC152, CD300A, CFB, CFI, CHST4, CNKSR2, COL4A5, COL4A6, COX6B2, CRABP2, CXCL5, CYSLTR1, DMBT1, DNAAF9, DPYD, ELK3, EYA4, FAM167A, FBXO17, FER1L5, FHOD3, FREM2, GATA4, GBP4, GCNT2, GJA1, GJC1, HOXC4, HS3ST5, HYCC1, IGF2BP1, IGF2BP3, IL17REL, JPH2, LIFR, LOXL2, LRRC4C, LRRN4, LYNX1, LYPD2, MEIS2, NNMT, NRP2, ONECUT2, PCDH7, PGC, PKD1L2, PLAT, PPP4R4, PTAFR, RAB31, RAB34, REC8, REG1A, REG1B, REG3A, RPRM, SDK1, SERPINA1, SERPINA3, SERPINA5, SERPINB3, SERPINB7, SLC16A7, SLC19A3, SLC1A3, SLC26A9, SLC2A1, SLC43A3, SLFN11, SNX18, SOCS3, TGM2, THBD, TMC5, TMEM45A, TNFRSF9, TRHDE, VASN, ZBED2, ZNF385D, ZNF560, ZNF732

Column: mmc5.xlsx-TOP_40_DEGs_H_vs_CD_PDO-Unnamed_1
Genes (33): ACOX2, APOD, CEACAM5, DHRS9, ENPP3, FAM3D, FFAR4, GPA33, HMGCS2, HOXA10, HOXA11, HOXA13, HOXA7, HOXA9, HOXB13, HOXB7, HOXB8, HOXB9, IFI27, IL33, MUC12, NOX1, PARM1, PGBD5, PLA2G2A, PRAC1, PRAC2, REG4, SATB2, SERPINE2, SLCO1B3, SPON1, TMEM238L

Column: mmc6.xlsx-Apoptosis-GENE
Genes (92): APP, BATF, CCL18, CCNY, CD40, CDK14, CLSTN2, CYTH1, DAD1, DAP, DCC, DENND1B, DNMT3A, DOCK7, DTNBP1, ELF1, EPHB4, ETS1, FAF1, FBLN1, FCGR2A, FCHSD2, FMN1, FOSL2, GCKR, GIPC2, GNA12, GNG2, GPR35, GRID2IP, GSDMB, HDAC7, HGFAC, HIPK1, IFNGR2, IL10, IL10RA, IL18RAP, IL1R1, IL23R, IL27, IL2RA, IRF5, IRGM, ITGAL, ITLN1, JAK2, KEAP1, KSR1, LACC1, LITAF, LRRK2, LTBR, MAGI1, NFATC2, NFKB1, NFKBIZ, NLRP1, NOTCH1, PRDM1, PRKCB, PSMD14, PTPRK, PUS10, RIT1, RORC, RPS6KB1, RUNX3, SCNN1D, SMAD3, SORCS2, STAT3, STAT4, SUFU, TGFB1, TNF, TNFAIP3, TNFRSF14, TNFRSF1A, TNFRSF6B, TNFSF15, TNIP1, TNKS, TNRC6C, TRAP1, TYK2, UBE2L3, USP1, USP4, VDR, WWOX, ZFP36L1

Column: mmc6.xlsx-BacterialClearance-GENE
Genes (79): ABCB1, ADAMTS6, ADRA1D, APP, ARFRP1, ATG16L1, BLTP1, CACNA2D1, CBLC, CCL18, CNIH3, CYTH1, DAD1, DEFB1, DENND1B, DOCK7, DPH5, ELF1, ERC2, ETS1, FAF1, FBLN1, FCGR2A, FMN1, FOSL2, GIPC2, GNA12, GSDMB, HLA-B, IL10, IL23R, IRGM, ITGAL, ITLN1, KSR1, LITAF, LRRK2, LY75, MAGI1, NCR3, NDFIP1, NFATC2, NFKB1, NOD2, NOS2, PLCG2, PRDM1, PRKCB, PRKCQ, PTK2B, PTPN22, PTPRK, RAB3C, RPS6KB1, RSPH6A, RUNX3, SKAP2, SLC68A1, SORCS2, STAT3, STAT4, STK11, SYNDIG1L, TGFBRAP1, TMCO4, TNF, TNFAIP3, TNFRSF14, TNFRSF1A, TNFSF15, TNIP1, TRAP1, TRIM10, TSPAN14, TYK2, UBASH3A, UBE2L3, USP4, ZMIZ1

Column: mmc6.xlsx-DNA_damage-GENE
Genes (45): APP, CCNY, CDK14, CEP43, ETS1, F5, FBLN1, FEN1, FOSL2, GAL3ST2, HECTD4, HORMAD2, IFIH1, IL17REL, IMPG2, INKA2, INTS11, IRF5, JAZF1, KPNA7, LITAF, LURAP1L, MST1, MST1R, NUDT15, NXPE1, PARK7, PHACTR2, PRDM1, PSMD14, RMI2, RUNX3, SCNN1D, SIRAL2, TNF, TNFRSF1A, TNIP1, TRAIP, UBE2L3, USP1, USP4, VDR, WWOX, ZBTB38, ZMIZ1

Column: mmc6.xlsx-DNA_Damage-Inflammation_YAP-IL8-GENE
Genes (5): IL18, IL18BP, IL18R1, IL18RAP, YAP1

Column: mmc6.xlsx-Epithelial_TJ_Genes-GENE
Genes (14): CLDN10, CLDN5, MAGI1, MAGI2, MPDZ, PARD3, PARD6G, PATJ, PRKCI, PRKCQ, PRKCZ, TJP1, TJP2, TJP3

Column: mmc6.xlsx-Proliferation-GENE
Genes (108): APP, BATF, CCL18, CDK14, CEP43, CLSTN2, DAG1, DENND1B, DIO1, DNMT3A, DOCK7, ELF1, EPHB4, ERGIC1, ETS1, FCGR2A, FIBP, FMN1, FNDC3A, FOSL2, FUT2, GAL3ST2, GCKR, GNG2, HDAC7, HGFAC, HLA-B, HORMAD2, IFNGR2, IL10, IL18RAP, IL23R, IL27, IL2RA, IL6R, INAVA, IRF5, ITGAL, ITLN1, JAK2, JAZF1, KSR1, LPP, LRRK2, LTBR, LY75, MAGI1, MAGI3, MST1, MST1R, MYRF, NDFIP1, NELL1, NFATC2, NFKB1, NKD1, NOTCH1, NOTCH4, NR5A2, NUDT15, OPCML, PLA2R1, PLAU, PLCL1, POU5F1, PRDM1, PRKCB, PRKCQ, PSMD14, PTPN2, RARB, RASGRP1, RDX, RGS14, RIC8B, RIT1, RORC, RPS6KB1, RSPO3, RUNX3, SCNN1D, SMAD3, SORCS2, STAT3, STAT4, STK11, SUFU, TGFB1, TGFBRAP1, TNF, TNFRSF14, TNFRSF1A, TNFSF15, TNIP1, TNKS, TNRC6C, TYK2, UBASH3A, UBE2L3, VDR, WWOX, ZBTB16, ZBTB38, ZFP36L1, ZFP90, ZMIZ1, ZNF300, ZNF365
